Gene lists read by software from the paper's tables and supplementary files (Rummagene). Names were converted to human gene symbols, whatever the organism studied; row order is not kept.

Genes (8): SPI1, BCL11B, NOTCH1, TCF7, GATA3, TCF3, DTX1, HES1
Column: 41467_2020_20658_MOESM4_ESM.xlsx-Figure_2e-Unnamed_1

Paper: PMC7814014
